Gene lists read by software from the paper's tables and supplementary files (Rummagene). Names were converted to human gene symbols, whatever the organism studied; row order is not kept.

Genes (18): AURKA BIRC5 CCNA2 CCNB1 CDC45 CDC6 CDKN3 CEP55 CHEK1 DTL KIF11 KIF15 KIF23 NCAPG RACGAP1 RRM2 TOP2A TTK
Column: or-43-01-0099.nxml--Nodes
Caption: 598 relationship pairs. The degrees of the nodes in the module are shown in **Table II**  Degree values of the module nodesMKI67KIF4APRC1ANLNCDCA8NEK2KIF2CKIF14MCM2RAD51AP1SHCBP1DEPDC1HELLSRAD54LSTILSPC25NEIL3CCNE2

Genes (18): ANLN CCNE2 CDCA8 DEPDC1 HELLS KIF14 KIF2C KIF4A MCM2 MKI67 NEIL3 NEK2 PRC1 RAD51AP1 RAD54L SHCBP1 SPC25 STIL
Column: or-43-01-0099.nxml--Nodes_1

Paper: PMC6908938
